Paper: PMC8740968
Source: Rummagene, which extracts columns of genes from supplementary tables. Genes are given as human symbols even where the study used another organism, and not in the table's order.

Column: pone.0261674.s009.docx-3-No
Caption: with enumerators to clarify inconsistent responses. We have provided our data collection tools as (**S1**)  Household survey.(DOCX)  Click here for additional data file
Genes (6): C3, C7, C12orf57, C6, C5, C9
